Paper: PMC5779981
Source: Rummagene, which extracts columns of genes from supplementary tables. Genes are given as human symbols even where the study used another organism, and not in the table's order.

Column: mmr-16-06-9287.nxml--Gene
Caption: was used as an internal control. Primer sequences used for qPCR are shown in **Table I**  Primer sequences used in reverse transcription-quantitative polymerase chain reactionHMGA1ILKMMP2MMP9CyclinD1c-MycGAPDH
Genes (6): GAPDH HMGA1 ILK MMP2 MMP9 MYC
